Gene lists read by software from the paper's tables and supplementary files (Rummagene). Names were converted to human gene symbols, whatever the organism studied; row order is not kept.

Genes (28): BCL2, CCBE1, CHD7, FZD4, FZD5, GLI2, GPM6A, GPRC5A, HDGF, HMGB3, IL6, ITCH, JAK1, JAK2, KLF4, MGME1, MYO6, PCDH10, PTBP3, PTEN, RTKN2, SLC7A11, STAT3, WNT7B, XIAP, YAP1, YY1, ZFX
Column: main.nxml-Table_1-Target_mRNA

Genes (17): CARD10, CDC5L, CRKL, ENO1, ETS1, ITGB1, MAP3K3, MAPK13, MYD88, PPA1, PTEN, RHEB, SFRP1, SIK2, SOX9, VEGFA, YES1
Column: main.nxml-Table_2-Target_mRNA

Genes (5): CD274, IL6, SEMA4D, SOX4, STAT3
Column: main.nxml-Table_3-Target_mRNA

Genes (41): ADAM9, AKT3, APC2, BCL2, BRD4, CBL, CBX4, CCNE1, CELF2, CPEB1, CTNNB1, DKK1, DUSP9, FGF2, FOXR2, FZD4, FZD8, HEMGN, HOXB2, IGF1R, IL6R, KIF2A, KRAS, MAP4K3, MCL1, MDM2, MET, MYC, NID1, NOVA2, PRKCA, PTEN, RET, SKA1, SOX2, SOX6, TOX3, TPT1, WNT1, YAP1, YES1
Column: main.nxml-Table_5-Target_mRNA

Paper: PMC11546195
